Source: Rummagene, which extracts columns of genes from supplementary tables. Genes are given as human symbols even where the study used another organism, and not in the table's order.

Genes (7): SFN YWHAB YWHAE YWHAG YWHAH YWHAQ YWHAZ
Column: 12943_2018_905_MOESM1_ESM.doc-0-Molecule
Caption: Based on our docking data we established that BV02 and BV02_9 bind all **1**  Containing detailed description of materials and methods, modeling, supplementary tables and supplementary figures. (DOC 2230 kb)

Genes (11): ACTR1A AKT1S1 CKAP5 DEK NCOR1 PRKACA PRKCA PSMD14 RPTOR TSR1 XPO1
Column: 12943_2018_905_MOESM1_ESM.doc-1-Gene_name

Genes (6): SFN YWHAB YWHAE YWHAG YWHAH YWHAZ
Column: 12943_2018_Article_905.nxml--Protein
Caption: YWHAZ. To compare the docking of BV02 and other small molecules between all seven **1**  Docking scores and binding free energy estimation with all 14–3-3 family membersSFNYHWAQYWHABYWHAEYWHAGYWHAHYWHAZ

Paper: PMC6208026
